Gene lists read by software from the paper's tables and supplementary files (Rummagene). Names were converted to human gene symbols, whatever the organism studied; row order is not kept.

Genes (387): ABI3, ABLIM1, ACOT11, ACOT13, ADAP1, ADCY1, ADGRE2, ADIRF, ALPK2, ALPL, AMPH, ANKMY1, ANO10, ANXA5, APOC1, APOD, ARHGAP22, ARHGAP30, ARHGAP32, ARHGAP35, ARHGAP9, ARHGEF26, ASCL2, ASIC3, ATP2B4, ATR, AXL, B4GALT3, BATF2, BCAS3, BDH1, BEND5, BEST4, BIVM, BMP5, BMPR2, BRSK1, BTN3A1, BTN3A2, C17orf58, C19orf12, C1GALT1, C1orf198, C4orf33, CAB39L, CACNB1, CADM1, CAPN12, CASC3, CASP8, CCDC74B, CCL19, CCL28, CCL8, CCN5, CCNDBP1, CCT3, CD180, CD24, CD300LF, CD34, CD36, CD40, CDC42EP4, CDH13, CDK14, CDK5R1, CDO1, CELF2, CHD1L, CHI3L2, CHST15, CIART, CILP, CITED4, CKB, CLEC12A, CMTM7, COL8A1, CORO2B, CRABP2, CRAT, CREB3L1, CRIM1, CSRP1, CYP4B1, DBF4B, DBN1, DCBLD1, DCN, DDX55, DGKQ, DHX40, DKK3, DMD, DPP4, DUOX1, EDA, EFHD1, EGFR, EIF2AK4, ELP6, ENTREP1, EPS8L1, ERP29, ETNK1, FAM111A, FAM20A, FAXDC2, FBLN2, FCGR1A, FGF10, FGFBP2, FHL1, FILIP1L, FLNC, FNDC1, FRS2, FUS, FYB1, GABRG3, GALNT15, GARIN1B, GHITM, GLRX2, GMPPA, GNG12, GOPC, GPATCH4, GPC6, GPER1, GPSM2, HIF1A, HLF, HPS6, HSD11B1L, HSF2, HSPB7, IFI30, IGSF6, IL1B, INTS7, IRF5, IRS1, ITGA11, ITGAL, ITGB1BP1, ITIH5, ITPR1, KCNAB1, KCNF1, KCNIP3, KCNMA1, KCNQ3, KIAA1549L, KLF16, KREMEN1, KRT10, KSR1, KYNU, LAMA2, LAMA3, LAT2, LATS2, LGI1, LGMN, LGR4, LIAT1, LINS1, LMO3, LMOD1, LSR, LTA, LTA4H, LTB, LTBP1, LTBP4, LYNX1, MAGEE2, MAMDC2, MAP1B, MAPK1, MAPT, MASP1, MEOX1, MFAP5, MGLL, MGST1, MICOS13, MIPOL1, MKLN1, MLEC, MMP1, MMP16, MMP3, MOCS2, MPHOSPH6, MREG, MRPL39, MRPS26, MSRB3, MTFP1, MTG1, MTMR2, MUSTN1, MXRA7, MYO1F, MYO5C, MYOC, MYOCD, MYOM2, MZF1, NAA16, NABP1, NADK2, NANOS1, NEK6, NF1, NFIC, NID2, NISCH, NMB, NMI, NMT2, NOVA1, NQO1, NR1D1, OLFML2A, OPA3, OPHN1, OTUD7A, P2RY14, PALLD, PAXX, PCBP3, PCDHGA4, PCOLCE2, PDCL3, PDE4B, PDGFB, PDGFRL, PDIA4, PDLIM3, PEPD, PFKFB3, PGA5, PHLDA3, PHYH, PIGC, PIK3R1, PKD1L2, PKN3, PKP2, PLA2R1, PLAGL1, PLEKHA3, PLTP, POGLUT2, POLD3, POLR1F, PPIA, PPIB, PPL, PPP2R3A, PRDX5, PRMT1, PRPF4, PRRG3, PSMA3, PSMB8, PSMC4, PTGDS, PTGIS, PTPRM, PTX3, RAB11FIP2, RAB15, RAB28, RAB34, RAB9B, RAC1, RANGAP1, RAPH1, RBM15B, RBMS3, RDH10, RERE, RGS6, RRAS, RRP9, RUFY2, SAA2, SAMD3, SCRN1, SEC22B, SESTD1, SF1, SH3BP4, SH3D19, SH3KBP1, SHMT1, SHMT2, SHROOM3, SIGLEC10, SIPA1, SIRPA, SKAP2, SKI, SLC10A3, SLC13A4, SLC2A6, SLC35B2, SLC35E4, SLC37A3, SLC4A8, SLCO2B1, SMCO4, SNX1, SNX21, SOD3, SON, SORBS1, SORT1, SPATA25, SPTBN1, SRC, SRFBP1, SRGAP2, SSH3, ST8SIA1, STS, STX2, STXBP1, STXBP6, SUSD1, SYNE3, SYNM, SYT1, TAF1D, TAS1R1, TESK2, THRA, THTPA, TIMP1, TLN2, TMA7, TMEM163, TMEM98, TNXB, TPPP, TRIM17, TRIM5, TRIO, TRMT2B, TSC22D3, TSLIG1, TSNARE1, TSPAN11, TSPAN32, TTC3, TTLL10, TUT4, TYW1, UCHL1, UGT1A6, UQCR10, USP2, UTRN, VDR, VEGFC, VIM, VMP1, VNN2, WDR4, WTIP, YPEL1, ZCCHC2, ZMAT1, ZNF136, ZNF219, ZNF25, ZNF385A, ZNF655, ZNF7, ZNF704, ZNF780B, ZNF839
Column: 1471-2474-14-354-S2.doc-0-Gene_symbol
Caption: 0.01 ranging from a 4.7-fold up-regulation to a 4.6-fold down-regulation (Figure 1B, Additional file **2**)  Additional file 2: Table S2Class comparison of the Norm-OA and AS-SpA groups identified 416 differentially expressed genes (p < 0.01) ranging from a 4.7-fold up-regulation to a 4.6-fold down-regulation  Click here for file

Paper: PMC3878669
